Paper: PMC11906350 (part 2 of 5)
Source: Rummagene, which extracts columns of genes from supplementary tables. Genes are given as human symbols even where the study used another organism, and not in the table's order.

Column: 41588_2025_2096_MOESM4_ESM.xlsb-Table_14-Unnamed_3
Genes (2169): A1BG A2M AAMDC ABCA1 ABCC1 ABCC2 ABCC3 ABCC4 ABCD4 ABCG2 ABHD1 ABHD14B ABLIM3 ABO ACAA1 ACADM ACADS ACADVL ACAP2 ACAT1 ACAT2 ACBD6 ACBD7 ACCSL ACE ACHE ACOT1 ACOT13 ACOT2 ACOT4 ACOT7 ACOX1 ACP1 ACP5 ACP6 ACSM3 ACTA2 ACVRL1 ACY3 ACYP1 ADA ADA2 ADAM10 ADAM12 ADAM15 ADAM22 ADAM23 ADAM8 ADAM9 ADAMTS13 ADAMTS4 ADAMTS5 ADAMTSL4 ADAMTSL5 ADGRA3 ADGRB3 ADGRD1 ADGRE1 ADGRE2 ADGRE5 ADGRG1 ADH5 ADI1 ADM2 ADORA2A ADPRM AFAP1 AFF3 AFG2B AGA AGAP4 AGER AGFG2 AGMAT AGPAT1 AGRN AHCY AHNAK AHSP AIF1 AIF1L AKAP12 AKR1A1 AKR1C1 AKR1C3 AKR1E2 AKR7A3 ALAD ALCAM ALDH1A1 ALDH2 ALDH4A1 ALDH5A1 ALDH6A1 ALDH7A1 ALDH8A1 ALDH9A1 ALDOC ALKBH3 ALMS1 ALOX15B ALPL AMFR AMIGO1 AMIGO2 AMN AMPD3 AMY2B ANG ANGPT1 ANKMY2 ANKRD27 ANKRD28 ANKRD40 ANKRD54 ANPEP ANTXR2 ANXA1 ANXA2 ANXA4 ANXA5 ANXA7 AOC1 AP1G2 AP3B1 AP4M1 APBB1IP APEX1 APLP2 APMAP APOBEC3G APOBR APOL1 APOL3 APP APPL2 APRT AQP10 ARB2A AREG ARFIP1 ARG1 ARG2 ARHGAP25 ARHGAP33 ARHGAP39 ARHGAP45 ARHGEF10 ARHGEF12 ARHGEF5 ARL2BP ARL3 ARL4D ARMC7 ARPC1B ARSA ARSB ARVCF ASAH1 ASAH2 ASF1A ASGR2 ASL ASPH ASPSCR1 ASRGL1 ATAT1 ATF6 ATF6B ATG4C ATOX1 ATP10D ATP1B1 ATP1B2 ATP5MF ATP8B2 ATP8B4 ATRAID ATRN ATXN3 AXL AZU1 B3GALT6 B3GAT3 B3GLCT B3GNT5 B3GNT7 B3GNT8 B4GALT1 B4GALT6 B4GALT7 B4GAT1 BACH1 BAG4 BAG6 BAIAP2 BAMBI BANK1 BAZ1B BBOF1 BBS1 BCAM BCAT1 BCL9 BCR BDH2 BET1L BFAR BGLAP BID BIN1 BIN2 BLMH BLNK BLOC1S6 BMERB1 BMP1 BMP6 BNIP3L BOC BOLA1 BOLA3 BORCS6 BORCS7 BPHL BPI BPNT2 BRK1 BSG BST1 BTD BTN2A1 BTN3A1 BTN3A2 BTN3A3 BTNL8 BUD13 BUD31 BZW1 C11orf68 C12orf43 C19orf53 C1QA C1QTNF6 C1RL C1orf116 C1orf198 C2 C2CD2L C3 C4A C4B C4BPA C4BPB C5 C6orf47 C8G C8orf82 CA11 CA12 CA13 CA2 CA4 CA6 CA8 CABP5 CACNB3 CAD CALCOCO1 CALCOCO2 CALR CALY CAMKK1 CAMTA2 CANT1 CAPG CAPN1 CAPN2 CARD9 CARHSP1 CASKIN2 CASP10 CASP3 CASP7 CASP9 CAT CBL CBR1 CBR3 CBS CC2D1A CCDC126 CCDC134 CCDC159 CCDC163 CCDC17 CCDC57 CCDC6 CCDC9B CCHCR1 CCL23 CCL3 CCL4 CCL5 CCM2 CCN3 CCNH CCNT2 CCS CCT6A CD101 CD109 CD14 CD160 CD163 CD177 CD1C CD200R1 CD207 CD209 CD22 CD226 CD244 CD27 CD274 CD276 CD28 CD2AP CD2BP2 CD300A CD300C CD300E CD300LF CD302 CD33 CD36 CD38 CD4 CD40 CD48 CD5 CD59 CD6 CD68 CD7 CD72 CD79B CD80 CD83 CD86 CD8A CDA CDC123 CDC27 CDC37 CDCP1 CDH1 CDH2 CDH23 CDH5 CDH6 CDHR1 CDHR5 CDK10 CDKN1A CDKN2D CDON CEACAM19 CEACAM21 CEACAM6 CEBPB CELSR2 CEMIP2 CEP112 CEP152 CEP170 CEP43 CEP68 CEP85 CEP89 CERS4 CERT1 CES1 CES2 CETN3 CETP CFD CFH CFL2 CGREF1 CHAC2 CHCHD10 CHD7 CHGB CHI3L1 CHI3L2 CHIT1 CHKB CHL1 CHLSN CHMP1A CHMP2B CHMP6 CHPT1 CHRNA5 CHST11 CHST12 CKAP4 CLC CLEC10A CLEC11A CLEC12A CLEC1A CLEC1B CLEC4A CLEC4C CLEC4D CLEC4G CLEC6A CLEC7A CLGN CLIC5 CLIP2 CLN3 CLN5 CLSTN3 CLYBL CMBL CMPK1 CNDP2 CNN1 CNN2 CNNM2 CNOT3 CNP CNPY3 CNPY4 CNRIP1 COBLL1 COCH COL10A1 COL11A2 COL15A1 COL18A1 COL6A1 COL6A2 COLEC12 COLGALT1 COLQ COMMD1 COMT COPS6 COQ6 CORO1A COXFA4L3 CPAP CPM CPNE1 CPOX CPPED1 CPQ CPS1 CPT1B CPT2 CPVL CPXM1 CPXM2 CR1 CR2 CRACR2A CRAT CREB3L4 CREG1 CRELD1 CRELD2 CRIM1 CRIP2 CRISP2 CRISP3 CRISPLD2 CRTAM CRYZ CSF1R CSF2RB CSF3R CSGALNACT2 CST7 CSTB CTRC CTSA CTSB CTSC CTSE CTSF CTSH CTSL CTSO CTSS CTSZ CUL7 CUTC CWC15 CXCL1 CXCL11 CXCL16 CXCL5 CXCL6 CXCL8 CXCL9 CYB5A CYB5R2 CYC1 CYTL1 CZIB DAPK2 DAPP1 DARS1 DBI DBN1 DBNL DCTN1 DCTPP1 DCXR DDAH1 DDAH2 DDHD2 DDO DDOST DDR1 DDTL DECR1 DECR2 DEF8 DGAT2 DHODH DHRS4L2 DHTKD1 DHX58 DKK3 DLK1 DLK2 DLL1 DNAJA4 DNAJB1 DNAJB11 DNAJB12 DNAJB14 DNAJB2 DNAJB4 DNAJB6 DNAJC16 DNAJC17 DNAJC21 DNAJC27 DNAJC30 DNASE2 DNM1 DNMBP DNPH1 DOC2B DOCK7 DOK2 DPEP2 DPF2 DPP4 DPP7 DPY30 DPYD DRAXIN DRC4 DRC8 DSC2 DSG2 DSG3 DTD2 DTNB DTX3 DTYMK DUS2 DUSP28 DUT DXO DYNC1LI2 DYNLL2 DYNLT1 EBI3 ECE1 ECHDC3 ECHS1 ECI1 ECI2 ECM1 EDAR EDC4 EEF1D EFHD2 EFNA1 EFNA4 EGF EGLN2 EHBP1 EHD3 EIF1AD EIF2AK3 EIF2B3 EIF2B4 EIF3CL EIF4E2 ELAC1 ELANE ELL ELMO3 ELOA EMILIN1 ENDOG ENG ENGASE ENO3 ENOSF1 ENPP2 ENPP5 ENTPD1 ENTPD2 ENTPD5 ENTPD6 ENTR1 EPB41L2 EPHA1 EPHA4 EPHB1 EPHB2 EPHB4 EPHB6 EPHX2 EPOR EPPK1 EPS8L2 ERAP1 ERAP2 ERI2 ERLEC1 ERMAP ERO1B ESAM ESD ESYT2 ETFA ETFDH EVA1C EVI5 EVL EXOC7 EZR F11R F12 F2R F5 F7 FAAH FABP4 FABP5 FADD FADS1 FADS2 FAH FAHD1 FAM13A FAM161B FAM171B FAM177A1 FAM20A FAM219B FAM234B FAM3B FAM3C FAM3D FANCA FARSA FASLG FASN FBLN2 FBLN5 FBP1 FBXL20 FBXO4 FBXO41 FBXO45 FCAR FCER1A FCER2 FCGR2A FCGR2B FCGR3A FCGR3B FCMR FCN1 FCRL1 FCRL2 FCRL3 FCRL5 FCRL6 FCRLB FDFT1 FDX1 FES FGD3 FGF2 FGFBP2 FGFBP3 FGFR1 FGFR2 FGFR4 FGFRL1 FGL2 FGR FIS1 FKBP1B FKBP4 FKBP7 FKBP9 FLII FLT1 FLT4 FMO4 FMOD FNIP2 FOLR3 FOXJ2 FST FSTL1 FSTL3 FTCD FUCA1 FUOM FUT8 FXYD5 FZD9 G3BP1 GAA GABARAPL2 GAL3ST4 GALNT10 GALNT2 GALNT3 GALNT5 GALNT7 GAMT GATD3 GATM GBGT1 GBP1 GBP2 GBP6 GCDH GCH1 GCHFR GCNT1 GCNT2 GDF15 GDF7 GDI2 GET3 GFAP GFER GFRA2 GGA3 GGACT GGCT GGH GGPS1 GGT1 GIMAP5 GIMAP7 GIMAP8 GIPC2 GIPC3 GLB1 GLB1L2 GLB1L3 GLCE GLIPR1 GLIPR2 GLO1 GLRX GLRX3 GLRX5 GLUL GM2A GMDS GMFB GMFG GMPR GMPR2 GNLY GNMT GNPDA1 GNPDA2 GNPNAT1 GNPTG GNRH2 GNS GOLGA3 GOLM1 GOLM2 GORASP2 GOT2 GP1BA GP6 GPA33 GPANK1 GPC1 GPC2 GPNMB GPRC5C GPT GPX7 GRAMD1C GRAP GRB10 GRHPR GRINA GRK5 GRN GSDMA GSDMD GSN GSS GSTA1 GSTM1 GSTM3 GSTM4 GSTO1 GSTP1 GTF2B GTF2H1 GTF3C2 GUK1 GUSB GXYLT1 GYPA GYS1 GZMA GZMB GZMH GZMK GZMM H1-2 H1-6 H2AC11 H2AC15 H2AC6 H2BC11 H2BC12 H2BC15 H2BC4 H2BC5 H2BC6 H2BC7 H2BC8 H2BC9 H3C1 H3C2 H3C6 H4C12 H4C3 H4C4 H4C5 H6PD HADH HAGH HAUS5 HAVCR1 HAVCR2 HCLS1 HDDC2 HDGF HDGFL2 HDGFL3 HDHD2 HEBP1 HEG1 HELLS HERPUD1 HEXB HEXIM2 HFE HGD HGF HHEX HIBCH HID1 HIF1AN HIP1 HIP1R HLA-A HLA-C HLA-DQB2 HLA-DRB5 HLA-F HLA-G HMBS HMG20B HMOX1 HMOX2 HNMT HOMER2 HOOK2 HP HPCAL1 HPD HPGDS HPSE HS1BP3 HS6ST1 HSBP1 HSD17B12 HSD17B14 HSF1 HSP90B1 HSPA1A HSPA1L HSPA5 HSPB1 HSPBAP1 HSPBP1 HSPG2 HTATIP2 HYAL1 HYOU1 ICAM1 ICAM3 ICAM5 ICOSLG IDI1 IDO1 IDO2 IDUA IFI30 IFNAR1 IFNGR1 IFNGR2 IFT172 IGF1R IGF2R IGFBP2 IGFBP3 IGFBP6 IGFBP7 IGFLR1 IGLL1 IKZF3 IL10 IL10RB IL11RA IL12RB1 IL16 IL17RA IL17RB IL18 IL18BP IL18R1 IL19 IL1R1 IL1R2 IL1RAP IL1RN IL23R IL27RA IL2RA IL2RB IL31RA IL32 IL33R IL34 IL4R IL5RA IL6R IL6ST IL7 IL7R IMMT IMPA1 INCA1 ING1 INPP1 INPP5B INPP5D INSL3 INSR IRAG2 IRAK4 IREB2 IRF1 IRF3 ISG15 ISL2 ISOC1 ITGA2 ITGAL ITGAV ITGB2 ITGB5 ITGB7 ITIH4 ITLN1 ITPA IVD JAM2 JAM3 JPT2 JUNB JUND KANK2 KBTBD2 KCNAB2 KDM5A KEL KIAA0319 KIF1C KIF26A KIF2C KIFBP KIFC2 KIR2DL3 KIR2DL4 KIR3DL1 KIR3DL2 KIRREL3 KL KLC1 KLC4 KLF1 KLHDC7B KLHL27 KLK1 KLK14 KLKB1 KLRB1 KLRD1 KLRK1 KMO KMT2B KREMEN1 KRT5 KRTCAP3 KYAT1 KYAT3 KYNU LACTB LAIR1 LAIR2 LAMP1 LAMP3 LAMTOR4 LANCL1 LARGE1 LAT LAT2 LCP1 LDHA LDHC LDLR LDLRAP1 LEAP2 LEFTY2 LENG1 LEP LEPR LGALS1 LGALS2 LGALS3BP LGALS4 LGALS8 LGALS9 LGALSL LGMN LHPP LIF LILRA2 LILRA4 LILRA5 LILRA6 LILRB1 LILRB2 LILRB3 LILRB4 LILRB5 LIN52 LIPC LIPN LITAF LLGL2 LMAN2 LMAN2L LMF2 LOC400499 LONP1 LOXL3 LPCAT2 LPL LRCH4 LRG1 LRIG1 LRP10 LRP8 LRPAP1 LRRC14 LRRC24 LRRC25 LRRC37A2 LRRC41 LRRC75B LRRC8A LRRN1 LSP1 LTA LTA4H LTB LTBP2 LTBP3 LTBP4 LTBR LTF LXN LY75 LY96 LYAR LYN LYPD3 LYPLAL1 LYRM1 LYSMD3 LYVE1 LYZ LZIC LZTFL1 M6PR MAGI2 MAGOHB MAMSTR MAN1C1 MAN2B2 MANBA MANEA MANF MANSC1 MAP2 MAP2K1 MAP2K3 MAPK12 MAPK13 MAPK3 MAPK9 MAPKAPK2 MAPRE2 MARK2 MAST1 MATN2 MAX MBLAC1 MBOAT7 MC1R MCAM MCEMP1 MCF2L MCFD2 MCM6 MCM7 MDGA1 MEA1 MECR MED1 MED24 MELTF MEMO1 MEPCE MET METAP1D MFAP3L MFGE8 MGAM MGAM2 MGAT2 MGLL MGMT MGP MIA MICA MICB MIEF2 MIF MIF4GD MIGA2 MILR1 MINDY1 MINK1 MITD1 MLEC MMAB MMACHC MME MMP1 MMP19 MMP9 MOCS2 MPDU1 MPHOSPH8 MPI MPO MPP2 MPPED2 MPST MPV17L MRC1 MRE11 MREG MRI1 MROH6 MRPL38 MSH4 MSLN MSR1 MSRA MST1 MTDH MTHFD1 MTHFD2 MTHFS MTHFSD MTR MTRF1L MTSS1 MTSS2 MTUS1 MUC16 MVD MX1 MXRA7 MYADM MYCL MYDGF MYH3 MYZAP NAA80 NAAA NAALAD2 NADK NADK2 NAGA NAGK NAGPA NANS NAP1L4 NAPG NAPRT NASP NAXE NBPF3 NCAM1 NCF1 NCF2 NCOA4 NCR1 NCR3 NCS1 NDE1 NDRG3 NDRG4 NDST1 NDUFA3 NDUFV1 NECAP2 NECTIN1 NEGR1 NEIL2 NELL2 NEO1 NETO1 NEU1 NEXN NF1 NFATC1 NFATC3 NFE2 NFKBIE NFU1 NHEJ1 NHERF1 NHLRC3 NIBAN2 NID1 NINJ1 NIPSNAP2 NIPSNAP3B NIT1 NIT2 NLGN2 NLRP12 NME2 NME3 NME4 NMNAT1 NMRAL1 NMRK1 NMT1 NMT2 NOMO1 NOTCH1 NOTCH4 NPC2 NPDC1 NPHP3 NPIPA1 NPIPA5 NPIPB11 NPIPB12 NPIPB13 NPL NPTX1 NPTX2 NPTXR NQO1 NQO2 NRBP1 NRBP2 NRCAM NRP1 NRP2 NSFL1C NSMAF NT5C NT5C2 NT5C3A NT5C3B NT5E NT5M NTAN1 NTN5 NTNG1 NTRK2 NUB1 NUCB1 NUCB2 NUDT1 NUDT12 NUDT15 NUDT19 NUDT2 NUDT5 NUDT8 NUDT9 NUMB NUMBL NUP188 NUP43 NUTF2 OAS1 OAS2 OASL OCLN OGA OGFR OLA1 OLFM1 OLFM4 OPLAH OPN3 OR2T33 OR2W3 ORM1 OSCAR OXCT1 P4HA2 P4HB PADI2 PADI4 PAFAH2 PAG1 PAK1IP1 PAK4 PALM PAM PANK1 PAOX PAQR9 PARD3 PARK7 PARN PARP1 PARP10 PARVA PATL2 PAWR PBLD PC PCBD1 PCBD2 PCCB PCDH1 PCDH9 PCIF1 PCNA PCOLCE PCOLCE2 PCSK7 PCYOX1 PCYT1A PDCD1 PDCD1LG2 PDCD5 PDCD6 PDCD6IP PDE4A PDE5A PDGFC PDGFRA PDIA5 PDK1 PDLIM1 PDLIM7 PDSS1 PDXDC1 PDXK PDZD2 PEAR1 PECR PEPD PER1 PER3 PEX14 PEX6 PF4 PF4V1 PFAS PFKFB2 PFN1 PGD PGLS PGLYRP1 PGLYRP2 PGP PGPEP1 PHACTR2 PHGDH PHPT1 PHYHD1 PHYKPL PI16 PI3 PIANP PIEZO1 PIK3AP1 PIK3R3 PIKFYVE PILRB PINLYP PKD2L1 PKN3 PKNOX1 PKP2 PLA2G15 PLA2G7 PLAU PLAUR PLB1 PLCB2 PLCG2 PLD3 PLEK PLEKHH1 PLEKHM2 PLIN3 PLOD3 PLPBP PLSCR3 PLTP PLXDC1 PLXDC2 PLXNA4 PLXNB2 PLXNC1 PM20D1 PM20D2 PMM1 PMM2 PNKP PNLDC1 PNMA1 PNMA2 PNP PODXL2 POFUT3 POGLUT1 POGLUT3 POLI POLM POLR1H POMC POMGNT2 PON2 POR PPA1 PPA2 PPCS PPDPF PPID PPIE PPIH PPM1G PPME1 PPP1R14A PPP1R16A PPP1R35 PPP1R9B PPP2R5A PPP2R5D PPP4R4 PPT1 PPT2 PRCP PRDX1 PRDX2 PRDX3 PRDX5 PRDX6 PRKAB1 PRKCA PRKCSH PRKG1 PRMT7 PROC PROCR PROK2 PROS1 PRPF31 PRPSAP2 PRRT3 PRSS22 PRSS27 PRSS3 PRSS53 PRSS57 PRTN3 PSAP PSMB1 PSMB10 PSMD3 PSMD5 PSMD9 PSME1 PSMG3 PSMG4 PSPH PSRC1 PSTPIP2 PTCRA PTGFRN PTGR1 PTGR2 PTGR3 PTK2B PTK6 PTK7 PTPA PTPN7 PTPRC PTPRF PTPRM PTPRN2 PTPRS PTRH1 PVALB PVR PXDN PXDNL PXN PYCR3 PYGL PYROXD2 QDPR QPCT QPCTL QSOX1 QSOX2 RAB11FIP3 RAB1A RAB2B RAB31 RAB35 RAB37 RAB3D RAB3IL1 RAB44 RAB4B RAB5A RAB6A RAB6B RABEP2 RABEPK RABGAP1L RABGGTB RAD23A RAD23B RALB RANBP1 RAPGEF2 RASSF2 RBKS RBM4 RBMXL1 RBP5 RBP7 RBPMS2 RCN1 RCOR1 RCVRN RDX RECK RECQL RECQL4 REEP4 REG4 RELT RETN REV3L RFK RGCC RGL4 RGMA RGMB RGS18 RHOC RHOF RHPN2 RIDA RILP RILPL2 RIOX1 RLN2 RMDN1 RNASE1 RNASE3 RNASE4 RNASE6 RNASET2 RNF149 RNF168 RNF5 RNPEP RNPS1 ROBO1 ROR1 RP9 RPA2 RPE RPIA RPL14 RPL8 RPP25 RPS9 RRAS RRN3 RSPO4 RTN4IP1 RWDD3 S100A10 S100A11 S100A12 S100A13 S100A3 S100A9 S100P SACK1E SACK1G SAMD9L SARDH SARS2 SAT2 SBK1 SBNO2 SCAMP2 SCAMP5 SCARB2 SCARF1 SCARF2 SCART1 SCD SCGB3A1 SCGB3A2 SCIN SCLY SCN4B SCO1 SCO2 SCP2 SCPEP1 SCRN1 SCUBE1 SDC1 SDC4 SDCBP SDK2 SDSL SEC22A SEC31A SEC61A2 SECTM1 SELENOM SELL SELP SELPLG SEMA3C SEMA3G SEMA4A SEMA4D SEMA5A SEMA6B SEMA7A SEPHS2 SEPSECS SEPTIN11 SEPTIN8 SEPTIN9 SERPINA1 SERPINB1 SERPINB6 SERPINB8 SERPINB9 SERPINC1 SERPINE1 SERPINE2 SERPINF1 SERPINF2 SERPING1 SERPINH1 SERPINI1 SET SETMAR SEZ6L SF3B3 SF3B4 SFRP1 SFTPB SFTPD SFXN2 SGF29 SGK3 SGSH SGSM3 SH2B3 SH3BGRL2 SH3BP1 SH3GLB2 SHARPIN SHF SHISA5 SHMT1 SHPK SHROOM1 SIGLEC1 SIGLEC10 SIGLEC12 SIGLEC14 SIGLEC6 SIGLEC7 SIGLEC9 SIRPA SIRPB1 SIRPG SIRT1 SIRT5 SKP2 SLA2 SLAMF6 SLAMF7 SLAMF8 SLC12A3 SLC12A4 SLC16A1 SLC16A10 SLC16A3 SLC1A4 SLC22A1 SLC22A16 SLC22A4 SLC22A5 SLC23A2 SLC25A11 SLC25A26 SLC27A2 SLC2A6 SLC2A9 SLC30A4 SLC30A6 SLC33A2 SLC36A1 SLC39A4 SLC44A5 SLC47A1 SLC4A1 SLC51A SLC60A2 SLC6A12 SLC6A13 SLC6A19 SLC6A4 SLC7A11 SLC7A5 SLC7A6 SLC7A6OS SLC7A9 SLITRK5 SLPI SLX1B SMAD1 SMAD2 SMAD5 SMARCB1 SMCR8 SMOC2 SMPD1 SMPD3 SMPDL3A SMTN SNCA SNPH SNUPN SNX1 SNX17 SNX8 SOAT1 SORBS1 SORD SORT1 SPACDR SPAG1 SPAG7 SPARC SPARCL1 SPATA20 SPATA2L SPATA33 SPATC1 SPC24 SPECC1L SPG7 SPHK2 SPINK2 SPINK8 SPINT1 SPINT2 SPOCK3 SPON2 SPP1 SPPL3 SPRING1 SPRYD4 SRA1 SRGN SRP14 SSC5D SSH3 SSNA1 ST13 ST3GAL1 ST6GAL1 ST8SIA1 STAG3 STAMBP STIM1 STK4 STMN1 STX12 STX4 STX7 STX8 STXBP1 SUB1 SUCLG2 SULT1A1 SULT1A2 SULT1A3 SULT2B1 SUMF1 SUMO2 SURF6 SUSD1 SUSD4 SUSD5 SWAP70 SYK SYNE2 TACC3 TACSTD2 TAF6 TAGLN TAGLN2 TAL1 TALDO1 TANGO2 TANK TAPBP TAPBPL TAX1BP3 TBC1D13 TBC1D17 TBC1D23 TBCB TBCC TBL2 TCAP TCEA1 TCF25 TCL1A TCN1 TCN2 TCTN3 TDRD12 TDRKH TEC TEF TEK TES TESC TESK2 TF TFF3 TFPI TFPI2 TFPT TFR2 TFRC TG TGFA TGFB1 TGFB2 TGFBI TGFBR1 TGFBR3 TGM2 TGOLN2 THBD THBS3 THBS4 THEM4 THEM5 THOP1 THTPA THUMPD1 THYN1 TIE1 TIGAR TIGIT TIMM10 TIMP2 TIMP3 TIRAP TKT TLCD4 TLE5 TLR1 TLR3 TLR4 TM4SF19 TMC4 TMED8 TMEM106A TMEM107 TMEM132A TMEM163 TMEM176A TMEM176B TMEM191B TMEM200A TMEM220 TMEM229B TMEM230 TMEM258 TMEM259 TMEM70 TMEM86B TMEM9 TMPRSS11E TMPRSS5 TNF TNFAIP6 TNFAIP8 TNFRSF10A TNFRSF10B TNFRSF10C TNFRSF11A TNFRSF12A TNFRSF13C TNFRSF14 TNFRSF19 TNFRSF1B TNFRSF9 TNFSF11 TNFSF12 TNFSF12-TNFSF13 TNFSF13 TNFSF13B TNFSF14 TNFSF8 TNIP1 TNNI3 TNR TNXB TOMM40 TOMM40L TOP3A TOR1AIP1 TOR2A TOR3A TP53I3 TPI1 TPK1 TPM4 TPMT TPP1 TPSAB1 TPSB2 TPSD1 TPST1 TPST2 TRAF2 TRAPPC14 TRDMT1 TREM1 TREML1 TREML2 TRIAP1 TRIM25 TRIM27 TRIM3 TRIM38 TRIM39 TRIM4 TRIM40 TRIM5 TRIM58 TRIM64B TRIM8 TRIT1 TRMT2A TSC22D4 TSEN34 TSEN54 TSG101 TST TTC16 TTC27 TTC38 TTF2 TUFT1 TWF1 TWSG1 TXN TXNDC12 TXNDC15 TXNL4B TXNRD2 TYMP TYMS TYRO3 UBAC1 UBE2C UBE2F UBE2L6 UBLCP1 UBXN2B UGDH UGT2B17 ULBP3 ULK3 UNC119B UNG UPB1 UPF2 UPP1 UROD UROS USP1 USP28 USP6 USP8 UST UXS1 VAMP2 VAMP8 VASH1 VASN VAT1 VCAM1 VCAN VCPKMT VEGFB VEGFC VIM VIT VMO1 VNN1 VNN2 VOPP1 VPS26B VPS28 VPS37A VPS4B VSIG10 VSIR VSTM1 VTA1 VTI1A VTI1B VWA1 VWA7 VWF WARS1 WASF1 WASF3 WASHC2C WASHC3 WDR1 WDR73 WFDC1 WFIKKN1 WHR1 WNT9A WWP2 XCL1 XCL2 XXYLT1 YEATS4 YES1 YJU2 YJU2B YOD1 YWHAB ZBP1 ZBTB12 ZBTB16 ZC3H3 ZCWPW1 ZDHHC12 ZDHHC19 ZFAND4 ZFYVE19 ZG16B ZKSCAN1 ZKSCAN8 ZNF165 ZNF311 ZNF394 ZNF410 ZNF512 ZNF513 ZNF680 ZNF70 ZNF713 ZNF727 ZNF771 ZNF844 ZP3 ZPR1 ZSCAN12 ZSCAN16 ZSCAN21 ZSCAN23 ZYX

Column: 41588_2025_2096_MOESM4_ESM.xlsb-Table_14-Unnamed_4
Genes (2167): A1BG A2M AAMDC ABCA1 ABCC1 ABCC2 ABCC3 ABCC4 ABCD4 ABCG2 ABHD1 ABHD14B ABLIM3 ABO ACAA1 ACADM ACADS ACADVL ACAP2 ACAT1 ACAT2 ACBD6 ACBD7 ACCSL ACE ACHE ACOT1 ACOT13 ACOT2 ACOT4 ACOT7 ACOX1 ACP1 ACP5 ACP6 ACSM3 ACTA2 ACVRL1 ACY3 ACYP1 ADA ADA2 ADAM10 ADAM12 ADAM15 ADAM22 ADAM23 ADAM8 ADAM9 ADAMTS13 ADAMTS4 ADAMTS5 ADAMTSL4 ADAMTSL5 ADGRA3 ADGRB3 ADGRD1 ADGRE1 ADGRE2 ADGRE5 ADGRG1 ADH5 ADI1 ADM2 ADORA2A ADPRM AFAP1 AFF3 AFG2B AGA AGAP4 AGER AGFG2 AGMAT AGPAT1 AGRN AHCY AHNAK AHSP AIF1 AIF1L AKAP12 AKR1A1 AKR1C1 AKR1C3 AKR1E2 AKR7A3 ALAD ALCAM ALDH1A1 ALDH2 ALDH4A1 ALDH5A1 ALDH6A1 ALDH7A1 ALDH8A1 ALDH9A1 ALDOC ALKBH3 ALMS1 ALOX15B ALPL AMFR AMIGO1 AMIGO2 AMN AMPD3 AMY2B ANG ANGPT1 ANKMY2 ANKRD27 ANKRD28 ANKRD40 ANKRD54 ANPEP ANTXR2 ANXA1 ANXA2 ANXA4 ANXA5 ANXA7 AOC1 AP1G2 AP3B1 AP4M1 APBB1IP APEX1 APLP2 APMAP APOBEC3G APOBR APOL1 APOL3 APP APPL2 APRT AQP10 ARB2A AREG ARFIP1 ARG1 ARG2 ARHGAP25 ARHGAP33 ARHGAP39 ARHGEF10 ARHGEF12 ARHGEF5 ARL2BP ARL3 ARL4D ARMC7 ARPC1B ARSA ARSB ARVCF ASAH1 ASAH2 ASF1A ASGR2 ASL ASPH ASPSCR1 ASRGL1 ATAT1 ATF6 ATF6B ATG4C ATOX1 ATP10D ATP1B1 ATP1B2 ATP5MF ATP8B2 ATP8B4 ATRAID ATRN ATXN3 AXL AZU1 B3GALT6 B3GAT3 B3GLCT B3GNT5 B3GNT7 B3GNT8 B4GALT1 B4GALT6 B4GALT7 B4GAT1 BACH1 BAG4 BAG6 BAIAP2 BAMBI BANK1 BAZ1B BBOF1 BBS1 BCAM BCAT1 BCL9 BCR BDH2 BET1L BFAR BGLAP BID BIN1 BIN2 BLMH BLNK BLOC1S6 BMERB1 BMP1 BMP6 BNIP3L BOC BOLA1 BOLA3 BORCS6 BORCS7 BPHL BPI BPNT2 BRK1 BSG BST1 BTD BTN2A1 BTN3A1 BTN3A2 BTN3A3 BTNL8 BUD13 BUD31 BZW1 C11orf68 C12orf43 C19orf53 C1QA C1QTNF6 C1RL C1orf116 C1orf198 C2 C2CD2L C3 C4A C4B C4BPA C4BPB C5 C6orf47 C8G C8orf82 CA11 CA12 CA13 CA2 CA4 CA6 CA8 CABP5 CACNB3 CAD CALCOCO1 CALCOCO2 CALR CALY CAMKK1 CAMTA2 CANT1 CAPG CAPN1 CAPN2 CARD9 CARHSP1 CASKIN2 CASP10 CASP3 CASP7 CASP9 CAT CBL CBR1 CBR3 CBS CC2D1A CCDC126 CCDC134 CCDC159 CCDC163 CCDC17 CCDC57 CCDC6 CCDC9B CCHCR1 CCL23 CCL3 CCL4 CCL5 CCM2 CCN3 CCNH CCNT2 CCS CCT6A CD101 CD109 CD14 CD160 CD163 CD177 CD1C CD200R1 CD207 CD209 CD22 CD226 CD244 CD27 CD274 CD276 CD28 CD2AP CD2BP2 CD300A CD300C CD300E CD300LF CD302 CD33 CD36 CD38 CD4 CD40 CD48 CD5 CD59 CD6 CD68 CD7 CD72 CD79B CD80 CD83 CD86 CD8A CDA CDC123 CDC27 CDC37 CDCP1 CDH1 CDH2 CDH23 CDH5 CDH6 CDHR1 CDHR5 CDK10 CDKN1A CDKN2D CDON CEACAM19 CEACAM21 CEACAM6 CEBPB CELSR2 CEMIP2 CEP112 CEP152 CEP170 CEP43 CEP68 CEP85 CEP89 CERS4 CERT1 CES1 CES2 CETN3 CETP CFD CFH CFL2 CGREF1 CHAC2 CHCHD10 CHD7 CHGB CHI3L1 CHI3L2 CHIT1 CHKB CHL1 CHLSN CHMP1A CHMP2B CHMP6 CHPT1 CHRNA5 CHST11 CHST12 CKAP4 CLC CLEC10A CLEC11A CLEC12A CLEC1A CLEC1B CLEC4A CLEC4C CLEC4D CLEC4G CLEC6A CLEC7A CLGN CLIC5 CLIP2 CLN3 CLN5 CLSTN3 CLYBL CMBL CMPK1 CNDP2 CNN1 CNN2 CNNM2 CNOT3 CNP CNPY3 CNPY4 CNRIP1 COBLL1 COCH COL10A1 COL11A2 COL15A1 COL18A1 COL6A1 COL6A2 COLEC12 COLGALT1 COLQ COMMD1 COMT COPS6 COQ6 CORO1A COXFA4L3 CPAP CPM CPNE1 CPOX CPPED1 CPQ CPS1 CPT1B CPT2 CPVL CPXM1 CPXM2 CR1 CR2 CRACR2A CRAT CREB3L4 CREG1 CRELD1 CRELD2 CRIM1 CRIP2 CRISP2 CRISP3 CRISPLD2 CRTAM CRYZ CSF1R CSF2RB CSF3R CSGALNACT2 CST7 CSTB CTRC CTSA CTSB CTSC CTSE CTSF CTSH CTSL CTSO CTSS CTSZ CUL7 CUTC CWC15 CXCL1 CXCL11 CXCL16 CXCL5 CXCL6 CXCL8 CXCL9 CYB5A CYB5R2 CYC1 CYTL1 CZIB DAPK2 DAPP1 DARS1 DBI DBN1 DBNL DCTN1 DCTPP1 DCXR DDAH1 DDAH2 DDHD2 DDO DDOST DDR1 DDTL DECR1 DECR2 DEF8 DGAT2 DHODH DHRS4L2 DHTKD1 DHX58 DKK3 DLK1 DLK2 DLL1 DNAJA4 DNAJB1 DNAJB11 DNAJB12 DNAJB14 DNAJB2 DNAJB4 DNAJB6 DNAJC16 DNAJC17 DNAJC21 DNAJC27 DNAJC30 DNASE2 DNM1 DNMBP DNPH1 DOC2B DOCK7 DOK2 DPEP2 DPF2 DPP4 DPP7 DPY30 DPYD DRAXIN DRC4 DRC8 DSC2 DSG2 DSG3 DTD2 DTNB DTX3 DTYMK DUS2 DUSP28 DUT DXO DYNC1LI2 DYNLL2 DYNLT1 EBI3 ECE1 ECHDC3 ECHS1 ECI1 ECI2 ECM1 EDAR EDC4 EEF1D EFHD2 EFNA1 EFNA4 EGF EGLN2 EHBP1 EHD3 EIF1AD EIF2AK3 EIF2B3 EIF2B4 EIF3CL EIF4E2 ELAC1 ELANE ELL ELMO3 ELOA EMILIN1 ENDOG ENG ENGASE ENO3 ENOSF1 ENPP2 ENPP5 ENTPD1 ENTPD2 ENTPD5 ENTPD6 ENTR1 EPB41L2 EPHA1 EPHA4 EPHB1 EPHB2 EPHB4 EPHB6 EPHX2 EPOR EPPK1 EPS8L2 ERAP1 ERAP2 ERI2 ERLEC1 ERMAP ERO1B ESAM ESD ESYT2 ETFA ETFDH EVA1C EVI5 EVL EXOC7 EZR F11R F12 F2R F5 F7 FAAH FABP4 FABP5 FADD FADS1 FADS2 FAH FAHD1 FAM13A FAM161B FAM171B FAM177A1 FAM20A FAM219B FAM234B FAM3B FAM3C FAM3D FANCA FARSA FASLG FASN FBLN2 FBLN5 FBP1 FBXL20 FBXO4 FBXO41 FBXO45 FCAR FCER1A FCER2 FCGR2A FCGR2B FCGR3A FCGR3B FCMR FCN1 FCRL1 FCRL2 FCRL3 FCRL5 FCRL6 FCRLB FDFT1 FDX1 FES FGD3 FGF2 FGFBP2 FGFBP3 FGFR1 FGFR2 FGFR4 FGFRL1 FGL2 FGR FIS1 FKBP1B FKBP4 FKBP7 FKBP9 FLII FLT1 FLT4 FMO4 FMOD FNIP2 FOLR3 FOXJ2 FST FSTL1 FSTL3 FTCD FUCA1 FUOM FUT8 FXYD5 FZD9 G3BP1 GAA GABARAPL2 GAL3ST4 GALNT10 GALNT2 GALNT3 GALNT5 GALNT7 GAMT GATD3 GATM GBGT1 GBP1 GBP2 GBP6 GCDH GCH1 GCHFR GCNT1 GCNT2 GDF15 GDF7 GDI2 GET3 GFAP GFER GFRA2 GGA3 GGACT GGCT GGH GGPS1 GGT1 GIMAP5 GIMAP7 GIMAP8 GIPC2 GIPC3 GLB1 GLB1L2 GLB1L3 GLCE GLIPR1 GLIPR2 GLO1 GLRX GLRX3 GLRX5 GLUL GM2A GMDS GMFB GMFG GMPR GMPR2 GNLY GNMT GNPDA1 GNPDA2 GNPNAT1 GNPTG GNRH2 GNS GOLGA3 GOLM1 GOLM2 GORASP2 GOT2 GP1BA GP6 GPA33 GPANK1 GPC1 GPC2 GPNMB GPRC5C GPT GPX7 GRAMD1C GRAP GRB10 GRHPR GRINA GRK5 GRN GSDMA GSDMD GSN GSS GSTA1 GSTM1 GSTM3 GSTM4 GSTO1 GSTP1 GTF2B GTF2H1 GTF3C2 GUK1 GUSB GXYLT1 GYPA GYS1 GZMA GZMB GZMH GZMK GZMM H1-2 H1-6 H2AC11 H2AC15 H2AC6 H2BC11 H2BC12 H2BC15 H2BC4 H2BC5 H2BC6 H2BC7 H2BC8 H2BC9 H3C1 H3C2 H3C6 H4C12 H4C3 H4C4 H4C5 H6PD HADH HAGH HAUS5 HAVCR1 HAVCR2 HCLS1 HDDC2 HDGF HDGFL2 HDGFL3 HDHD2 HEBP1 HEG1 HELLS HERPUD1 HEXB HEXIM2 HFE HGD HGF HHEX HIBCH HID1 HIF1AN HIP1 HIP1R HLA-A HLA-C HLA-DQB2 HLA-DRB5 HLA-F HLA-G HMBS HMG20B HMOX1 HMOX2 HNMT HOMER2 HOOK2 HP HPCAL1 HPD HPGDS HPSE HS1BP3 HS6ST1 HSBP1 HSD17B12 HSD17B14 HSF1 HSP90B1 HSPA1A HSPA1L HSPA5 HSPB1 HSPBAP1 HSPBP1 HSPG2 HTATIP2 HYAL1 HYOU1 ICAM1 ICAM3 ICAM5 ICOSLG IDI1 IDO1 IDO2 IDUA IFI30 IFNAR1 IFNGR1 IFNGR2 IFT172 IGF1R IGF2R IGFBP2 IGFBP3 IGFBP6 IGFBP7 IGFLR1 IGLL1 IKZF3 IL10 IL10RB IL11RA IL12RB1 IL16 IL17RA IL17RB IL18 IL18BP IL18R1 IL19 IL1R1 IL1R2 IL1RAP IL1RN IL23R IL27RA IL2RA IL2RB IL31RA IL32 IL33R IL34 IL4R IL5RA IL6R IL6ST IL7 IL7R IMMT IMPA1 INCA1 ING1 INPP1 INPP5B INPP5D INSL3 INSR IRAG2 IREB2 IRF1 IRF3 ISG15 ISL2 ISOC1 ITGA2 ITGAL ITGAV ITGB2 ITGB5 ITGB7 ITIH4 ITLN1 ITPA IVD JAM2 JAM3 JPT2 JUNB JUND KANK2 KBTBD2 KCNAB2 KDM5A KEL KIAA0319 KIF1C KIF26A KIF2C KIFBP KIFC2 KIR2DL3 KIR2DL4 KIR3DL1 KIR3DL2 KIRREL3 KL KLC1 KLC4 KLF1 KLHDC7B KLHL27 KLK1 KLK14 KLKB1 KLRB1 KLRD1 KLRK1 KMO KMT2B KREMEN1 KRT5 KRTCAP3 KYAT1 KYAT3 KYNU LACTB LAIR1 LAIR2 LAMP1 LAMP3 LAMTOR4 LANCL1 LARGE1 LAT LAT2 LCP1 LDHA LDHC LDLR LDLRAP1 LEAP2 LEFTY2 LENG1 LEP LEPR LGALS1 LGALS2 LGALS3BP LGALS4 LGALS8 LGALS9 LGALSL LGMN LHPP LIF LILRA2 LILRA4 LILRA5 LILRA6 LILRB1 LILRB2 LILRB3 LILRB4 LILRB5 LIN52 LIPC LIPN LITAF LLGL2 LMAN2 LMAN2L LMF2 LONP1 LOXL3 LPCAT2 LPL LRCH4 LRG1 LRIG1 LRP10 LRP8 LRPAP1 LRRC14 LRRC24 LRRC25 LRRC37A2 LRRC41 LRRC75B LRRC8A LRRN1 LSP1 LTA LTA4H LTB LTBP2 LTBP3 LTBP4 LTBR LTF LXN LY75 LY96 LYAR LYN LYPD3 LYPLAL1 LYRM1 LYSMD3 LYVE1 LYZ LZIC LZTFL1 M6PR MAGI2 MAGOHB MAMSTR MAN1C1 MAN2B2 MANBA MANEA MANF MANSC1 MAP2 MAP2K1 MAP2K3 MAPK12 MAPK13 MAPK3 MAPK9 MAPKAPK2 MAPRE2 MARK2 MAST1 MATN2 MAX MBLAC1 MBOAT7 MC1R MCAM MCEMP1 MCF2L MCFD2 MCM6 MCM7 MDGA1 MEA1 MECR MED1 MED24 MELTF MEMO1 MEPCE MET METAP1D MFAP3L MFGE8 MGAM MGAM2 MGAT2 MGLL MGMT MGP MIA MICA MICB MIEF2 MIF MIF4GD MIGA2 MILR1 MINDY1 MINK1 MITD1 MLEC MMAB MMACHC MME MMP1 MMP19 MMP9 MOCS2 MPDU1 MPHOSPH8 MPI MPO MPP2 MPPED2 MPST MPV17L MRC1 MRE11 MREG MRI1 MROH6 MRPL38 MSH4 MSLN MSR1 MSRA MST1 MTDH MTHFD1 MTHFD2 MTHFS MTHFSD MTR MTRF1L MTSS1 MTSS2 MTUS1 MUC16 MVD MX1 MXRA7 MYADM MYCL MYDGF MYH3 MYZAP NAA80 NAAA NAALAD2 NADK NADK2 NAGA NAGK NAGPA NANS NAP1L4 NAPG NAPRT NASP NAXE NBL1 NBPF3 NCAM1 NCF1 NCF2 NCOA4 NCR1 NCR3 NCS1 NDE1 NDRG3 NDRG4 NDST1 NDUFA3 NDUFV1 NECAP2 NECTIN1 NEGR1 NEIL2 NELL2 NEO1 NETO1 NEU1 NEXN NF1 NFATC1 NFATC3 NFE2 NFKBIE NFU1 NHEJ1 NHERF1 NHLRC3 NIBAN2 NID1 NINJ1 NIPSNAP2 NIPSNAP3B NIT1 NIT2 NLGN2 NLRP12 NME2 NME3 NME4 NMNAT1 NMRAL1 NMRK1 NMT1 NMT2 NOMO1 NOTCH1 NOTCH4 NPC2 NPDC1 NPHP3 NPIPA1 NPIPA5 NPIPB11 NPIPB12 NPIPB13 NPL NPTX1 NPTX2 NPTXR NQO1 NQO2 NRBP1 NRBP2 NRCAM NRP1 NRP2 NSFL1C NSMAF NT5C NT5C2 NT5C3A NT5C3B NT5E NT5M NTAN1 NTN5 NTNG1 NTRK2 NUB1 NUCB1 NUCB2 NUDT1 NUDT12 NUDT15 NUDT19 NUDT2 NUDT5 NUDT8 NUDT9 NUMB NUMBL NUP188 NUP43 NUTF2 OAS1 OAS2 OASL OCLN OGA OGFR OLA1 OLFM1 OLFM4 OPLAH OPN3 OR2T33 OR2W3 ORM1 OSCAR OXCT1 P4HA2 P4HB PADI2 PADI4 PAFAH2 PAG1 PAK1IP1 PAK4 PALM PAM PANK1 PAOX PAQR9 PARD3 PARK7 PARN PARP1 PARP10 PARVA PATL2 PAWR PBLD PC PCBD1 PCBD2 PCCB PCDH1 PCDH9 PCIF1 PCNA PCOLCE PCOLCE2 PCSK7 PCYOX1 PCYT1A PDCD1 PDCD1LG2 PDCD5 PDCD6 PDCD6IP PDE4A PDE5A PDGFC PDGFRA PDIA5 PDK1 PDLIM1 PDLIM7 PDSS1 PDXDC1 PDXK PDZD2 PEAR1 PECR PEPD PER1 PER3 PEX14 PEX6 PF4 PF4V1 PFAS PFKFB2 PFN1 PGD PGLS PGLYRP1 PGLYRP2 PGP PGPEP1 PHACTR2 PHGDH PHPT1 PHYHD1 PHYKPL PI16 PI3 PIANP PIEZO1 PIK3AP1 PIK3R3 PIKFYVE PILRB PINLYP PKD2L1 PKN3 PKNOX1 PKP2 PLA2G15 PLA2G7 PLAU PLAUR PLB1 PLCB2 PLCG2 PLD3 PLEK PLEKHH1 PLEKHM2 PLIN3 PLOD3 PLPBP PLSCR3 PLTP PLXDC1 PLXDC2 PLXNA4 PLXNB2 PLXNC1 PM20D1 PM20D2 PMM1 PMM2 PNKP PNLDC1 PNMA1 PNMA2 PNP PODXL2 POFUT3 POGLUT1 POGLUT3 POLI POLM POLR1H POMC POMGNT2 PON2 POR PPA1 PPA2 PPCS PPDPF PPID PPIE PPIH PPM1G PPME1 PPP1R14A PPP1R16A PPP1R35 PPP1R9B PPP2R5A PPP2R5D PPP4R4 PPT1 PPT2 PRCP PRDX1 PRDX2 PRDX3 PRDX5 PRDX6 PRKAB1 PRKCA PRKCSH PRKG1 PRMT7 PROC PROCR PROK2 PROS1 PRPF31 PRPSAP2 PRRT3 PRSS22 PRSS27 PRSS3 PRSS53 PRSS57 PRTN3 PSAP PSMB1 PSMB10 PSMD3 PSMD5 PSMD9 PSME1 PSMG3 PSMG4 PSPH PSRC1 PSTPIP2 PTCRA PTGFRN PTGR1 PTGR2 PTGR3 PTK2B PTK6 PTK7 PTPA PTPN7 PTPRC PTPRF PTPRM PTPRN2 PTPRS PTRH1 PVALB PVR PXDN PXDNL PXN PYCR3 PYGL PYROXD2 QDPR QPCT QPCTL QSOX1 QSOX2 RAB11FIP3 RAB1A RAB2B RAB31 RAB35 RAB37 RAB3D RAB3IL1 RAB44 RAB4B RAB5A RAB6A RAB6B RABEP2 RABEPK RABGAP1L RABGGTB RAD23A RAD23B RALB RANBP1 RAPGEF2 RASSF2 RBKS RBM4 RBMXL1 RBP5 RBP7 RBPMS2 RCN1 RCOR1 RCVRN RDX RECK RECQL RECQL4 REEP4 REG4 RELT RETN REV3L RFK RGCC RGL4 RGMA RGMB RGS18 RHOC RHOF RHPN2 RIDA RILP RILPL2 RIOX1 RLN2 RMDN1 RNASE1 RNASE3 RNASE4 RNASE6 RNASET2 RNF149 RNF168 RNF5 RNPEP RNPS1 ROBO1 ROR1 RP9 RPA2 RPE RPIA RPL14 RPL8 RPP25 RPS9 RRAS RRN3 RSPO4 RTN4IP1 RWDD3 S100A10 S100A11 S100A12 S100A13 S100A3 S100A9 S100P SACK1E SACK1G SAMD9L SARDH SARS2 SAT2 SBK1 SBNO2 SCAMP2 SCAMP5 SCARB2 SCARF1 SCARF2 SCART1 SCD SCGB3A1 SCGB3A2 SCIN SCLY SCN4B SCO1 SCO2 SCP2 SCPEP1 SCRN1 SCUBE1 SDC1 SDC4 SDCBP SDK2 SDSL SEC22A SEC31A SEC61A2 SECTM1 SELENOM SELL SELP SELPLG SEMA3C SEMA3G SEMA4A SEMA4D SEMA5A SEMA6B SEMA7A SEPHS2 SEPSECS SEPTIN11 SEPTIN8 SEPTIN9 SERPINA1 SERPINB1 SERPINB6 SERPINB8 SERPINB9 SERPINC1 SERPINE1 SERPINE2 SERPINF1 SERPINF2 SERPING1 SERPINH1 SERPINI1 SET SETMAR SEZ6L SF3B3 SF3B4 SFRP1 SFTPB SFTPD SFXN2 SGF29 SGK3 SGSH SGSM3 SH2B3 SH3BGRL2 SH3BP1 SH3GLB2 SHARPIN SHF SHISA5 SHMT1 SHPK SHROOM1 SIGLEC1 SIGLEC10 SIGLEC12 SIGLEC14 SIGLEC5 SIGLEC6 SIGLEC7 SIGLEC9 SIRPA SIRPB1 SIRPG SIRT1 SIRT5 SKP2 SLA2 SLAMF6 SLAMF7 SLAMF8 SLC12A3 SLC12A4 SLC16A1 SLC16A10 SLC16A3 SLC1A4 SLC22A1 SLC22A16 SLC22A4 SLC22A5 SLC23A2 SLC25A11 SLC25A26 SLC27A2 SLC2A6 SLC2A9 SLC30A4 SLC30A6 SLC33A2 SLC36A1 SLC39A4 SLC44A5 SLC47A1 SLC4A1 SLC51A SLC60A2 SLC6A12 SLC6A13 SLC6A19 SLC6A4 SLC7A11 SLC7A5 SLC7A6 SLC7A6OS SLC7A9 SLITRK5 SLPI SLX1B SMAD1 SMAD2 SMAD5 SMARCB1 SMCR8 SMOC2 SMPD1 SMPD3 SMPDL3A SMTN SNCA SNPH SNUPN SNX1 SNX17 SNX8 SOAT1 SORBS1 SORD SORT1 SPACDR SPAG1 SPAG7 SPARC SPARCL1 SPATA20 SPATA2L SPATA33 SPATC1 SPC24 SPECC1L SPG7 SPHK2 SPINK2 SPINK8 SPINT1 SPINT2 SPOCK3 SPON2 SPP1 SPPL3 SPRING1 SPRYD4 SRA1 SRGN SRP14 SSC5D SSH3 SSNA1 ST13 ST3GAL1 ST6GAL1 ST8SIA1 STAG3 STAMBP STIM1 STK4 STMN1 STX12 STX4 STX7 STX8 STXBP1 SUB1 SUCLG2 SULT1A1 SULT1A2 SULT1A3 SULT2B1 SUMF1 SUMO2 SURF6 SUSD1 SUSD4 SUSD5 SWAP70 SYK SYNE2 TACC3 TACSTD2 TAF6 TAGLN TAGLN2 TAL1 TALDO1 TANGO2 TANK TAPBP TAPBPL TAX1BP3 TBC1D13 TBC1D17 TBC1D23 TBCB TBCC TBL2 TCAP TCEA1 TCF25 TCL1A TCN1 TCN2 TCTN3 TDRD12 TDRKH TEC TEF TEK TES TESC TESK2 TF TFF3 TFPI TFPI2 TFPT TFR2 TFRC TG TGFA TGFB1 TGFB2 TGFBI TGFBR1 TGFBR3 TGM2 TGOLN2 THBD THBS3 THBS4 THEM4 THEM5 THOP1 THTPA THUMPD1 THYN1 TIE1 TIGAR TIGIT TIMM10 TIMP2 TIMP3 TIRAP TKT TLCD4 TLE5 TLR1 TLR3 TLR4 TM4SF19 TMC4 TMED8 TMEM106A TMEM107 TMEM132A TMEM163 TMEM176A TMEM176B TMEM191B TMEM200A TMEM220 TMEM229B TMEM230 TMEM258 TMEM259 TMEM70 TMEM86B TMEM9 TMPRSS11E TMPRSS5 TNF TNFAIP6 TNFAIP8 TNFRSF10A TNFRSF10B TNFRSF10C TNFRSF11A TNFRSF12A TNFRSF13C TNFRSF14 TNFRSF19 TNFRSF1B TNFRSF9 TNFSF11 TNFSF12 TNFSF12-TNFSF13 TNFSF13 TNFSF13B TNFSF14 TNFSF8 TNIP1 TNNI3 TNR TNXB TOMM40 TOMM40L TOP3A TOR1AIP1 TOR2A TOR3A TP53I3 TPI1 TPK1 TPM4 TPMT TPP1 TPSAB1 TPSB2 TPSD1 TPST1 TPST2 TRAF2 TRAPPC14 TRDMT1 TREM1 TREML1 TREML2 TRIAP1 TRIM25 TRIM27 TRIM3 TRIM38 TRIM39 TRIM4 TRIM40 TRIM5 TRIM58 TRIM64B TRIM8 TRIT1 TRMT2A TSC22D4 TSEN34 TSEN54 TSG101 TST TTC16 TTC27 TTC38 TTF2 TUFT1 TWF1 TWSG1 TXN TXNDC12 TXNDC15 TXNL4B TXNRD2 TYMP TYMS TYRO3 UBAC1 UBE2C UBE2F UBE2L6 UBLCP1 UBXN2B UGDH UGT2B17 ULBP3 UNC119B UNG UPB1 UPF2 UPP1 UROD UROS USP1 USP28 USP6 USP8 UST UXS1 VAMP2 VAMP8 VASH1 VASN VAT1 VCAM1 VCAN VCPKMT VEGFB VEGFC VIM VIT VMO1 VNN1 VNN2 VOPP1 VPS26B VPS28 VPS37A VPS4B VSIG10 VSIR VSTM1 VTA1 VTI1A VTI1B VWA1 VWA7 VWF WARS1 WASF1 WASF3 WASHC2C WASHC3 WDR1 WDR73 WFDC1 WFIKKN1 WHR1 WNT9A WWP2 XCL1 XCL2 XXYLT1 YEATS4 YES1 YJU2 YJU2B YOD1 YWHAB ZBP1 ZBTB12 ZBTB16 ZC3H3 ZCWPW1 ZDHHC12 ZDHHC19 ZFAND4 ZFYVE19 ZG16B ZKSCAN1 ZKSCAN8 ZNF165 ZNF311 ZNF394 ZNF410 ZNF512 ZNF513 ZNF680 ZNF70 ZNF713 ZNF727 ZNF771 ZNF844 ZP3 ZPR1 ZSCAN12 ZSCAN16 ZSCAN21 ZSCAN23 ZYX
